Paper: PMC6579117
Gene lists read by software from the paper's tables and supplementary files (Rummagene). Names were converted to human gene symbols, whatever the organism studied; row order is not kept.

Column: NIHMS1531695-supplement-6.xlsx-Sheet1-ASSOCIATED_GENE
Caption: have maximal chromatin accessibility in regulatory regions encompassing many of these variants (Figure 4E; **Table S5**)
Genes (10): HBG2 UROS ACKR1 ABO RHAG PKLR RBM38 HBD ANK1 ALAS2

Column: NIHMS1531695-supplement-7.xlsx-Sheet1-Kcluster
Caption: populations. Upon k-means clustering of these variants by chromatin dynamics (Figures 5A and S5A; **Table S6**)
Genes (6): KRT5 KRT4 KRT3 KRT1 KRT7 KRT9

Column: NIHMS1531695-supplement-4.xlsx-Sheet1-cluster
Caption: differentially expressed genes showing a wide range of expression patterns and dynamics (Figure 2A; **Table S3**)
Genes (5): KRT3 KRT1 KRT5 KRT7 KRT4
